Paper: PMC9743592
Source: Rummagene, which extracts columns of genes from supplementary tables. Genes are given as human symbols even where the study used another organism, and not in the table's order.

Column: 13148_2022_1386_MOESM4_ESM.xlsx-Foglio1-Unnamed_10
Caption: particular on hypomethylated and up-regulated genes, thereby identifying 20 genes (Fig. 5a, Additional file **4**)  Additional file 4: Table S4. List of differentially expressed genes correlated with differentially methylated CpGs in promoter region identified comparing relapsed versus not relapsed patients
Genes (19): PIK3C2G, PROX1, SH3GL3, NRXN1, TTYH1, FLG2, LGR6, CSMD3, TBX5, LRP1B, STXBP5L, SCN1A, IGFN1, OTOG, GNG4, CAPN11, MUC6, A3GALT2, SLC10A5
